Paper: PMC4891818 (part 4 of 4)
Source: Rummagene, which extracts columns of genes from supplementary tables. Genes are given as human symbols even where the study used another organism, and not in the table's order.

Column: srep27114-s5.xls-TPD52L3-symbol
Caption: Supplementary Table S4
Genes (531): MOV10, SNRPA, ATP5PO, CAD, DAP3, RAD54L2, HNRNPA0, SRPK1, RPL23, BCL7C, DDX50, KRT10, HP1BP3, EIF3I, RPS28, RPS17, KRT78, DHX30, PYM1, CLTCL1, SNRPF, AGO1, BAG2, TRMT6, PRSS3, ATP5F1A, HNRNPF, C1QBP, EIF3A, EFTUD2, RPS14, TRIP12, HNRNPU, CSNK1A1L, SLC25A43, NLN, MAPK1, YBX1, GTPBP4, MVP, NMT2, FAU, SNRPD3, RPL3, SEC16A, TRMT1L, RPL5, PABPC1, MAP7, CLTC, KRT17, WDR82, AMPD1, SFN, ASCC2, AP2B1, DDX18, PAIP1, HNRNPA1, MRPL22, MATR3, CSTA, TPD52L2, PDHB, STRAP, SLC25A5, MRPL23, NOP16, SF3B6, LUC7L3, HNRNPK, DDX54, TNRC6B, GRWD1, UPF1, HSPA5, PRMT1, RPS2, KRT71, SSBP1, RRBP1, XRCC6, U2AF2, KIAA1217, TRA2B, SMARCA4, KHSRP, RBMS2, KIF2A, MTDH, MTRFR, TFAP2A, RBM17, RPL23A, RUVBL1, SLC25A11, KRT6B, RPL30, SF3B2, ENO2, MYH9, DSP, PTBP1, SF3B3, SMARCE1, AP2A2, PRKRA, SFPQ, HNRNPD, ACTB, CKMT2, EIF3F, TRMT61A, EIF3H, RPL13A, HNRNPH3, FXR1, YBX3, GAPDH, IQGAP1, TPD52L3, C1orf35, RRP12, SF3B1, TMEM43, NIFK, DDX28, TRIM25, SMARCC2, TIAL1, SMARCA5, UPF2, SRSF3, PPAN, PARP1, TEX10, ZC3HAV1, TXN, AKAP8L, HSPB1, RPL6, AIMP2, ARHGDIA, SNRPG, NOP56, EIF3L, KRT6A, HSP90AB1, POLR1G, HSPA8, RPLP1, MARK3, HSPA9, HSP90B1, NCBP1, LGALS1, UBAP2L, DDX55, USP15, DAZAP1, NPM1, RPL15, SSR1, GTPBP1, SERPINB4, RNMT, RPL8, NONO, DHX15, BRIX1, LAMC2, TPD52L1, STAU1, EIF2S3, QDPR, TUBA4A, KPNA1, RPL27A, MRPS22, ILF2, LYAR, FLNC, P4HB, ATXN2, CAVIN1, NEMF, DSG1, PURB, TOP1, RPS15, RPL9, SRP14, EWSR1, MAP7D1, MTREX, DDX3X, SPATS2, RPL19, ZCCHC8, CACTIN, RPS11, TBL2, DDX1, RPS21, FGFBP1, DDX47, DPF2, KHDRBS1, MACF1, H2AZ2, SUPV3L1, HSPA4, ATAD3B, TAF15, EEF1A1, SRSF2, RPS19, KRT16, USP10, RPS3, EIF4G1, STRBP, SRSF7, ATXN2L, ACTBL2, MYO1B, SND1, RBM5, RFC1, PRDX1, PUF60, KRT7, ARID1A, HNRNPR, TUT7, U2SURP, DHX36, MARK2, HNRNPAB, EIF3B, RPL18, RPLP0, SERBP1, RPL12, KRT9, PABPN1, H2BC21, RPL28, RPL10, ACTA2, SRSF9, RBM39, EIF3D, ANXA2, HNRNPCL1, TMOD3, CPNE7, AHNAK, PKP3, RPLP2, SRSF5, HSPH1, TRA2A, EBNA1BP2, LGALS3BP, RPS13, H1-1, RTRAF, SRSF1, TOE1, SNRNP200, UFM1, ARID4B, IGF2BP3, MYO1A, RPS10, SMARCC1, SNRPB, RPL36, EXOSC6, HNRNPH1, DNAJC21, IFIT5, ELAVL2, RPS8, DHX9, HNRNPA2B1, TUBB6, NXF1, PURA, RNPS1, RBBP4, ARID1B, APOBEC3C, MRPL9, RPL11, DARS1, BYSL, KRT5, HNRNPM, EIF2S2, TPD52, RSL1D1, ALYREF, RPS9, WDR6, XRN2, GNL2, KRT76, PABPC4, SNRNP70, SNRPE, YWHAZ, LUC7L2, CPSF6, HNRNPA3, NCCRP1, RPL10A, ILF3, RRS1, AGO2, MRPS28, RPL27, FN3KRP, DIMT1, KRT14, ANXA1, RPL10L, RBM34, PRPF19, EIF2S1, POP1, SRPK2, TSR1, DNAJC10, RPN1, RPL38, PARP4, SSB, ARG1, RPL18A, LRPPRC, PLOD1, PPIA, DHX57, ERLIN1, LARP4B, TUBA1C, RPL37A, DSC3, SEC23B, PHAX, RCBTB1, HNRNPUL1, MTPAP, TIA1, YTHDF1, RPS15A, ZNF326, MYBBP1A, G3BP2, LARP4, ASPH, KLHL12, TTN, RPL31, RPS16, RPS6, EXOSC2, RPL4, RPS25, RPS23, MRPL49, CDC5L, MRPS9, ATP5F1C, RPL13, HELZ2, ASCC1, EPRS1, PTCD3, YWHAE, NUFIP2, CPNE2, SERPINB12, RBM10, TMEM33, RBM3, GPATCH4, LAMA3, FMR1, CORO1C, RMP64, RPL24, SNRPD1, NAT10, PRRC2C, DAPP1, DDX6, PWP1, HNRNPUL2, IFI16, RACK1, ZFR, PCBP2, FAM120A, XRCC5, SMARCB1, JUP, YTHDF3, H1-2, DDX5, RPS5, PNO1, PLEC, KRT3, HNRNPL, RPS24, CCAR2, FAM91A1, TUBB, TEP1, HSP90AA1, NUDT21, DHX29, RHOB, FARS2, DDX17, SYNCRIP, RBM28, SENP3, CAPRIN1, ZCRB1, HSPD1, TFG, SNX9, GRSF1, DNAJA1, SRSF10, RPL35A, KARS1, SRSF4, DNAJB11, KRT80, ELOA, RPS4X, RSL24D1, EIF5B, NUDT1, CDKN2AIP, AFG2B, IARS1, AP1B1, IGF2BP2, FUS, CDSN, SEC24A, AKAP8, MRPS18B, LARP1, TUBB1, TCP1, RPS20, HNRNPC, HNRNPDL, RPL7A, ENO1, DEK, RARS1, ADAR, AP2M1, MRPL39, EIF6, SLC25A6, CAVIN2, DNAJC9, TSLIG3A, ARHGEF2, C8orf33, EIF2AK2, NCBP2, PKP1, ZNF362, RPS3A, SLC25A4, EXOSC7, RPL35, GEMIN5, ACTN1, NUCLEOLIN, KNOP1, RBMXL2, SNRPC, KRT1, MRPS27, HRNR, CIRBP, PRKDC, RPS27, RPL22, EIF3G, RPL26L1, PNPT1, DDX21, RPL14, H1-5, PGAM5, ELAVL1, LANCL1, KRT75, CKAP4, BAZ1A, KRT13, SQOR, G3BP1, TUBB4B, ABCF1, SEC23A, CALML5, ALB, ASCC3, BAG4, NSUN2, SNRPD2, RPP38, HSPA1L, KRT2, MSI2, RPS7, SCARB1, RTCB

Column: srep27114-s5.xls-CORO1B-symbol
Caption: Supplementary Table S4
Genes (76): KRT16, HSPA9, ATP5F1A, HNRNPA2B1, TTN, PSMC5, KRT76, DUSP23, CCT5, ACTBL2, KRT10, TWF1, KRT5, RPL23, TFG, HSPA4, BAG2, GSN, TCP1, HSPA5, KRT9, HSPA8, DNAJC10, TUBA1C, TUBB, LGALS3BP, RPLP0, KIAA1217, PRSS3, CORO1A, QDPR, TUBA4A, KRT3, KRT6B, MVP, HNRNPH1, MYO1A, KRT6C, CCT2, CPSF6, NUCLEOLIN, CORO1C, PSMB3, HSPH1, MYO1B, HSP90AA1, PPP1R1B, HSP90AB1, ACTR2, DDB1, PSMA7, RPS23, KRT13, KRT1, KRT75, RPL24, VCL, RPS6, KRT2, CCT6A, TUBB4B, CCT3, HSPA4L, HSPD1, TUFM, KRT14, ACTB, HNRNPUL1, CORO1B, TXN, RPLP2, CCT7, HSPA1L, HNRNPH3, CCT8, NUDC

Column: srep27114-s5.xls-CSNK1G2-symbol
Caption: Supplementary Table S4
Genes (435): KPNA3, SOX15, GPATCH8, LARP1, SLC25A5, DSG3, VRK2, GCAT, AHCYL2, NSUN2, DDX28, RBM39, HSPA9, LUC7L3, EWSR1, YTHDC2, COPS3, YAE1, RPL8, DHX36, SLC25A13, RPL3, SRRM2, IARS1, HNRNPA2B1, DNAJC9, DSP, ACSL1, DHX9, ELOA, DNAJB11, TUBA4A, LRPPRC, ATXN2L, RPS27, EIF6, RPS19, SYBU, GTF3C1, HNRNPC, HNRNPA1, NCBP2, DAP3, UTP15, SNRNP70, COPA, EEF1B2, KIF1B, RCN2, SRP72, ATP6V1H, RPL4, SEC61A1, DHX15, LRRC59, NPM1, XRN2, LYAR, KRT16, DDB1, AMPD1, PRRC2C, RPN2, HSPA8, FIP1L1, SSB, RPL37A, SYT8, EGFR, NOP56, PHGDH, PLEC, KRT1, TUBA1A, DKC1, HADHA, DDX18, AP2A2, S100A11, YBX3, SRPK1, HNRNPU, ERLIN2, ATP5F1C, STRAP, PLRG1, SPATS2, CFAP20, CAVIN1, UQCRC2, RPL15, FARP2, EMD, TUBB2A, CANX, DNAJC10, RTCB, SQOR, HNRNPH1, APOBEC3D, DDX20, PRPF19, SF3B2, SNRPD1, SRSF8, CHLSN, ITGB4, ILF3, TFAM, HSPA1L, AHCYL1, H1-5, MRPS18B, RNH1, DPM1, RPL38, KIAA1217, CKAP4, WDR5, COPS4, DDX50, DDX6, NCBP1, RPL13A, CEP170, TUBA1C, IPO7, CSNK1G2, H2BC21, EXOSC3, CAVIN2, TMEM165, CHCHD3, RPL14, GRSF1, ZNF281, NISCH, CERT1, MRPS21, EPRS1, MRPS22, KRT5, VDAC2, BRIX1, HNRNPUL2, PPP6R1, RPS8, USP9X, AKAP8L, RPS5, DLAT, SKIC8, KRT9, STOM, TRMT6, NOP16, LGALS3BP, PRKRA, TFG, CAD, H1-0, ITGA6, MYBBP1A, MTPAP, ABCF1, HSP90AB1, NOP2, SYNCRIP, FASN, MOV10, ZC3HAV1, PPP2CA, RPL10L, EIF2S2, CDC5L, RPS9, RSL1D1, RPL6, DDX21, RPL9, RPS17, RPL36, ARHGEF2, ASCC3, FUS, MRPL22, PDHB, G3BP1, GCN1, EEF1A1, RPLP0, GANAB, SRP68, ELAVL1, HNRNPA0, XPOT, RPL27, RSL24D1, RBFOX2, STAU1, DARS1, RBM34, DNAJA1, RPL27A, CSNK1G3, IFI16, PABPC1, AP2B1, FBXO3, HNRNPAB, NIFK, KRT71, SDC1, ATP5F1B, LSM14B, RPS4X, CCT6A, RPS24, NDUFS7, GPC1, KRT2, CDH3, CAND1, HSP90AA1, IPO9, MRPS34, H1-1, IGF2BP3, PCNA, HNRNPK, PPP6R3, AP2A1, RPL22, LUC7L2, RPS11, HNRNPF, JUP, AIFM1, NUCLEOLIN, EPHA2, HADHB, KRT75, RPL31, GTF2I, CTPS1, HSPA5, C11orf58, TRA2B, YWHAG, ACTB, TCP1, TECR, RPS6, SKP1, SLC16A3, CSNK2A1, KRT18, PSMC1, TBL2, PTBP1, HNRNPD, RUVBL2, SNRPF, SNX17, SSR1, RPL13, TFRC, MTDH, MVP, NKTR, DDX17, DICER1, SLC25A6, ACADM, AP1B1, PABPC4, SART3, H1-2, ALYREF, RNPS1, TAF15, PTCD3, FAM120A, RPL36AL, TSR1, EIF2S3, RBMS2, RRP8, HNRNPA3, PUF60, MRPS10, HNRNPM, PRPF8, SLC25A4, HSPG2, PRDX1, RFC4, SRSF11, TTN, ATP1A1, SRP14, GNL3, RBM4, HRNR, RPS15, ERLIN1, GPATCH4, DDX55, RPL12, PKM, RPS14, HDAC2, DYNC1H1, RPL30, RPS7, PYM1, HNRNPUL1, ACTA2, C1orf35, EIF2S1, ATP2A2, YBX1, DNAJA2, PWP1, MRPS27, PURA, EML3, TUBB1, KPNB1, DSG2, DDX5, KIF2A, CTNNA1, RPLP2, RPL11, TUBB, RUVBL1, TUBB4B, SMARCA5, DHX30, RPS23, RPLP1, FLII, MRPS31, IFNGR1, NAT10, KRT14, RBM28, FAR1, PPM1G, DDX3X, C1QBP, TUBB6, MARK2, RPL7A, ATAD3B, RPS3A, MRPS9, RRP12, ILF2, CSNK1G1, MYO1B, RPS15A, XRCC6, RPL18, PURB, SQSTM1, RTCA, KRT13, SRSF2, KRT3, C8orf33, POP1, RPL24, SNRPB, FXR1, FKBP8, IQGAP1, RPS16, CAPRIN1, EIF2AK2, RFC5, RPL5, TUBB3, IGF2BP2, FAT1, SERBP1, HSPD1, SSR4, RPS10, MYO6, UPF1, ASPH, PRKDC, DDX27, DDX24, RPL22L1, SFPQ, SF3B3, IPO4, RPS13, RPL19, RPL26L1, ACTBL2, RPL10A, DDX1, RRBP1, PFKP, RPS3, RFC1, SCAMP3, DHX57, RPL23A, BCR, KARS1, KRT10, TSLIG3A, NDUFS1, GRWD1, ATP1A2, XRCC5, TIMM50, TUT7, TOP1, HNRNPR, RPS25, EXOSC6, PCBP2, RPS2, RPL23, TMCO1, SLC25A3, LAMA5, CTNNB1, ATP5F1A

Column: srep27114-s5.xls-STK40-symbol
Caption: Supplementary Table S4
Genes (196): SLC25A3, EPRS1, RPL38, TAF15, TUBB1, TCP1, HNRNPF, MEA1, HNRNPH1, SSR4, DDB1, DNAJC10, COL1A1, ATP5F1A, RPL19, G3BP1, RPS27, ACTA2, RPL24, ZZEF1, RUVBL2, MGST3, TUBB3, COP1, KIAA1217, LGALS3BP, LMNB1, SPTLC1, RPS24, MSH6, EWSR1, HSP90AB1, TTN, WRNIP1, NUCLEOLIN, YBX3, TUBB4B, TMEM33, PRSS3, VCL, PRKDC, DDX3X, KRT6C, HSPA4L, EMD, YWHAZ, YAE1, C1QBP, RPL5, ATP5F1B, TSLIG3A, SERPINH1, H1-2, RPL6, KRT16, HSPA4, YBX1, RPS19, HSPH1, DSP, PFKP, NPM1, KRT5, BAG4, FUS, ANXA2, KRT1, RPL14, HNRNPK, ESYT2, RPL22, TIMM50, JUND, MVP, RPS17, RPL7A, TUFM, RPS23, S100A9, FKBP5, CAVIN2, ATP1A2, HSPA5, HSPD1, UGGT1, DNAJB11, RPS4X, RPL31, HNRNPU, RPL27, HADHA, RPL12, KRT13, IARS1, DDX17, HSPA1L, SLC25A12, P4HA1, SLC25A11, HSPA9, U2AF2, RPL11, PCNA, AIMP2, SLC25A6, ASPH, PRDX4, COPA, PKM, RPS20, ACADM, TUBB6, RPS10, PSMC5, CCT8, TUBA4A, KRT2, CAVIN1, SLC25A5, GAPDH, CTPS1, DNAJA2, HNRNPUL1, HSPA6, KRT75, CCT2, PURA, JUNB, EEF1A1, TUBB, NDUFS1, FOSL2, ALB, KRT17, HNRNPA3, RPLP0, RPL37A, COQ8A, PLEC, RPS3, RPS2, RPL15, BAG2, CCT6A, RPL4, HNRNPH3, TUBA1C, RCN2, SLC7A5, ATP1A1, PPP2CA, RPLP2, PDHB, RPS6, BAG3, HSPB1, STK40, BSG, HSP90B1, TFG, KRT9, KRT18, PRDX1, KRT10, DLAT, KRT7, SKP1, AKAP8L, RPS8, RPLP1, ACSL3, PCBP2, KRT14, HNRNPM, RPL23, RPS3A, ACTB, DDX1, RPS13, PDXK, PABPC1, EPPK1, SSR1, RPL36, RPL8, RARS1, HSP90AA1, TUBB2A, HSPA8, SLC25A13, CAD, FLG, TIMM23, HNRNPA2B1, RUVBL1, UQCRC2

Column: srep27114-s5.xls-VCL-symbol
Caption: Supplementary Table S4
Genes (63): HSPA1L, ATP5F1A, KRT16, NEK4, KRT1, EVL, ACTBL2, CORO1B, SERPINB12, RPLP0, MYL12B, CORO1C, CCDC39, KRT6B, KRT13, TUBB4B, SKP1, KRT9, TLN2, FKBP15, CAPN8, HSPA8, QDPR, STK31, PHLDB1, VASP, RGS3, KRT71, ACTA2, ANXA2, PDXK, KRT2, KRT24, RPLP2, HNRNPK, ACTB, HSPA9, YWHAZ, LGALS3BP, KRT76, NUCLEOLIN, TFG, NEK3, ENAH, TLN1, MVP, KRT5, PARP4, LPP, DUSP23, TUBA4A, KRT14, EPM2AIP1, KRT75, LDHA, KRT10, TUBA1C, BAZ2A, HSPA5, DNAJC10, VCL, CCT8, S100A9

Column: srep27114-s5.xls-GFP-symbol
Caption: Supplementary Table S4
Genes (43): HNRNPUL1, SNRPA, KRT10, TNRC6B, MVP, DDX3X, HSPA5, PABPC1, C1QBP, NUCLEOLIN, LGALS3BP, TFG, ELAVL1, DDX5, SNRNP70, KRT9, TUBB4B, HNRNPU, TAF15, TTN, RPS3A, RPL7A, RPL4, HNRNPK, FUS, DHX9, HNRNPA2B1, RPLP0, NPM1, HSPA8, HSPA1L, ILF2, HSPA9, HNRNPA3, RPLP2, SNRPD2, DAZAP1, RPL14, KRT1, RPS6, SNRPB, RPS8, RPL11

Column: srep27114-s2.xls-Supplemental_Table_S1_2_lms_ccg-Gene_Symbol_interactor
Caption: Supplementary Table S1
Genes (339): TKT, GPATCH8, VPS29, ARHGDIA, VPS13B, LTV1, VCL, CRY2, PCM1, UBA2, CDK3, SLMAP, PRPF38B, ERC1, PDHA2, PTCD3, RRP12, CDH3, LYZ, MYO18A, PTPN6, COPS9, MRPS23, CSNK1A1, CDKN1C, EIF2B1, CDSN, OBI1, MTHFD2, ENDOD1, TJP2, ZRANB2, PHB2, DDX39A, MRPL9, ZNG1B, FKBPL, UQCRB, DDX19A, BABAM1, STIP1, ARHGEF2, MIF, CDKN1B, CLIP1, DLG1, NAMPT, HINT1, WEE1, LAS1L, ANKS3, WDR26, RASAL2, FSCN1, BCCIP, DLG5, PPP2R3A, ABHD13, PMPCA, VAPA, CKB, CARM1, DDX19B, YWHAB, PSEN1, FTL, CDKN1A, DSG3, HSP90AB1, VASP, TRIM56, VPS35, TBC1D10B, NHSL3, VPS26A, DSG2, CPSF2, LGMN, TRIP10, RPS18, JUP, VPS13D, DAP3, CERT1, AATF, STT3A, ELP1, REEP4, MARK1, CORO1C, ARMC8, MRPS22, TUBA1A, SPRED1, COX7A2, NME1, CTNNA2, FLOT1, CDH1, AHCYL1, OGT, TLN1, PHB1, RB1CC1, RBM47, CDH10, BYSL, EVL, COPS5, WDR6, HSPD1, GTF3C1, SLC22A8, PDE4DIP, APC, SFN, RAP1GDS1, NUBPL, PRKAR2A, RABGEF1, TPD52L2, SEC24C, SCD, DNM2, ACTA2, NEK7, SUN2, DDX10, ACTN4, CALU, FBL, COPS2, SART1, FAM110A, CSNK1G3, SKIC3, PER2, CTNNB1, ALDH1L2, AKAP13, MTCL2, EPPK1, HCFC1, VDAC1, CAPN1, ERCC6, CRY1, MICAL3, CTNND1, VBP1, ABI1, DSC1, KIAA1671, PLEKHG3, CCNB1, MRPS34, UTRN, WASF2, ANKS6, P4HA2, CCAR1, PPP2R2C, MARK2, NUDC, PPP1R1B, HSPG2, GYS1, JUND, FKBP15, CORO1B, EPHA2, PER1, PKM, SEC63, SUGT1, KRT72, DAAM1, FAM110C, ACTBL2, WRNIP1, FOSL2, PPP6R3, PMPCB, TFAM, PTPN11, CEP85L, NFKB1, PLEKHA6, SLX9, RPL29, PGAM2, TIMM8A, ARHGDIB, ALDH1A3, FAT2, IMPDH2, POTEF, MTCL1, STRN, DSP, PTPN14, CAV1, ANXA1, GAPVD1, RAB11FIP2, LIMD1, IFNGR1, CSNK1D, EPM2AIP1, PFN1, ZC3H18, TPD52L1, DDX46, FLNB, CIAO2B, PFDN4, PARK7, ARHGAP21, NKTR, CTNNA1, PFDN5, SLC9A1, MRPS31, C3, LAMA5, TPD52, CDC42SE2, CDK4, SNTB2, P3H2, FAM199X, CDC37, SEC16A, RPAP3, RPF2, SACK1H, HSP90AA1, RAMAC, HUWE1, CKS1B, TRMT112, PRKCI, ACTB, ERBIN, PRDX6, VCP, JUNB, MARK3, LRRC1, PARN, TRIM28, ZNF618, NME2, PIP, SCRIB, FAF2, FKBP5, PPP6C, ARPC3, CSNK1G1, CLTA, FAT1, CDC42BPA, SKIC2, ZDHHC13, COL1A1, CKS2, STRADB, SMARCB1, SPTBN1, ARVCF, CAB39L, ATXN10, P4HB, PKP4, PKMYT1, PRKCH, YWHAH, DSC3, COP1, BCR, MLEC, PITRM1, TMED2, RPL17, HSPA1A, TMED10, WDR77, EIF1AY, MRPS7, MCC, CD1A, CCNB2, FTSJ1, TPI1, VPS26B, DSG1, SERPINB6, NDUFS8, CALML5, CTNNA3, CDH4, PHLDB1, MPHOSPH10, STRADA, TUBA1B, RNF25, SKP2, MRPS11, PPP2R2D, DERL1, EDEM3, ACTA1, TFRC, PDS5A, POLR1A, USP7, AKAP9, HECTD1, UNC45A, LONP1, MRPS16, CDH2, CPS1, OPA1, CTCF, RHOB, YWHAE, UBB, MARK4, SNX24, ATP5ME, AJUBA, NUDCD2, KIF13B, CAB39, LGALS1, IPO9, XPO5

Column: srep27114-s2.xls-Supplemental_Table_S1_2_lms_ccg-Gene_Symbol_bait
Caption: Supplementary Table S1
Genes (26): TRIP6, CTNNA1, PFN2, SPRED2, DUSP23, VCL, ACP2, CSNK1G2, PTPN6, MARK2, STK40, CORO1B, STK11, CAV1, CSNK1E, NEK8, RHOA, COQ8B, CTNNB1, CDK1, RIOK2, TPD52L3, STYXL1, NME3, ACP1, PRKCH

Column: srep27114-s3.xls-Sheet1-Name
Caption: Supplementary Table S2
Genes (645): ITGB2, NFATC1, PRTN3, PTN, HLA-E, DSG2, PTPRF, LGALS3, PCDHGC3, CDH8, BLOC1S4, FPR1, CD44, FLCN, LRRTM1, PCDHA12, CD8A, COL11A1, ARHGAP32, CXCL8, PCDH19, HOXB4, SKAP1, LGALS8, ANXA2, CLCA2, DSG4, SLC35A2, NLGN1, TRO, FES, PCDHB7, EMB, PCDHB2, PTPRT, XRCC5, FER, BCAR1, CCL11, YES1, CD63, RAC1, PTPRZ1, ITGA7, CLDN1, CDH5, BMP6, SERPING1, ORM1, CLDN20, DCN, HRG, PCDHGA5, ROBO1, LAMA5, AMIGO2, FOXO1, CDH3, FAT1, CTNNB1, SYK, ADAM28, PCDHA5, SOX9, IFNB1, CADM1, CXCL12, LAMC1, CLDN5, CERCAM, PCDHGA10, DSC2, MATN1, LRRC8A, EPCAM, ADAM10, TRPC3, ARPC3, CELSR1, ADAM15, PCDHA7, MPZL2, FERMT2, PEBP1, CDH24, JAML, MIF, PCDHB4, PIK3CA, ENTPD5, CTNNA1, PTPRM, ICAM5, TMPRSS4, PCDHA1, ADNP, IGSF11, SPA17, ANGPT2, MEGF8, IL6R, S1PR1, AMIGO3, TRIP10, CDSN, VCL, PCDHB16, PCDHGA2, CD99, EFNB1, PCDHGB2, FAT2, TNF, PCDHA9, DSG3, FCER2, GCA, PKN2, THY1, FYN, EPHB3, FLRT3, MIP, FRMD4A, PCDHAC1, PCDHB3, MET, SPN, DUSP26, CLDN7, CEACAM8, PTPRJ, TNFSF4, PCDHB5, CLDN4, PCDHGB3, CEACAM6, GH1, GPI, NECTIN2, PSEN1, CD58, IQGAP1, PCDH11X, BMP1, PIK3CB, TMEM102, CD34, PCDH11Y, PHB1, PFN1, HOXA5, CDHR1, TRPC1, PTK2, SIGLEC5, CDH20, CNTNAP1, SIPA1, MAGED1, MCAM, ARPC1A, SORL1, CD84, RAP1B, ST7, NECTIN1, KIFAP3, CLDN2, ACTA2, ITGB1, DSCAM, STAT1, PVR, PCDHAC2, SELL, CLDN8, CELSR3, CD151, CLDN19, SRC, CLDN14, CLEC4G, LGALS1, CXCR4, TACR2, MMP14, PCDHGB1, NRXN1, NINJ2, PCDHA6, MADCAM1, PCDHGA3, PXN, SELPLG, PTPN11, PKP4, CX3CR1, PTPN1, GJA4, CNTN5, DCHS2, PCDHGB4, PNN, PECAM1, RGN, TACR1, ITGAL, CDH26, CCL22, PCDH20, MMP7, PTPRC, CD53, ARPC5, CD209, PDPN, CDCP1, ACTG1, CLDN17, HAS2, SLAMF7, CDH1, CLMP, MINK1, CXADR, DSC3, DSCAML1, MGAT5, EPHA2, NQO1, CORO1A, NCSTN, SCARF2, ITGA5, CCL20, CXCR1, RHOA, MGP, GTPBP4, GATA3, PLXNA4, CFH, PSG9, CD47, ANXA6, AJUBA, KITLG, PLEKHA2, TINAG, CD9, KLK5, CLDN16, ARPC4, CCNC, GRID2, ITGB4, ACTR3B, ASTN1, HOXA4, DLG3, FREM2, CADM2, PCDHGA12, ITGA4, CLDN10, CYLD, CCL27, ADAM23, PCDHA2, PCDHB1, CDH15, GOLPH3, SMAD7, TNFRSF11B, HSPG2, FGFR3, SEMA4B, CTNNA2, CNTN1, MUC1, POSTN, NPHS1, PCDHA11, PCDHGB7, CD59, PHB2, TP63, PRKCD, STIM1, CXCR5, CD40LG, CD24, ARPC1B, PCDHGA8, CDH18, ADAM12, PTPRD, ITGAM, VEGFA, SIGLEC7, LGALS7, DAB2, BRMS1, TNFSF10, CTTN, CDH23, PCDHGB5, ESAM, ROBO2, ABL1, CDH6, JAM3, RDX, CD40, MYH9, B3GNT3, FXYD5, FLG, ITGA1, LGALS7B, GPNMB, LLPH, PCDHGC5, CLSTN1, EPHA4, DCHS1, ALCAM, PLAU, SPON2, PCDH18, CCL17, CD2AP, CDHR4, PCDHB12, DSC1, CDH22, F2R, F13A1, PTPN14, VAMP7, LY6D, INVS, TRIP6, CMA1, NT5E, VNN2, ACTN4, FSCN1, TMEM204, PNPLA2, MEGF9, CCL4, WASL, NAMPT, LAMB4, LUM, OSBPL3, THBS1, FBLN5, PCDH17, GAL3ST2, RAPGEF1, ESM1, LSAMP, ITGAE, CELSR2, SAA1, RAC3, CD96, MUC16, NME1, S100A9, ITGB7, SELE, VSIG1, TJP2, CD164, ANXA1, NRCAM, CEL, CDH13, ILK, SNAI2, PEAR1, CCL2, OCLN, CLSTN2, ICAM1, RGMA, IFITM1, COMMD7, AMIGO1, PCDH7, NECTIN3, CDHR3, PCDHA3, CTNND2, PCDHB14, SELP, CTSZ, CXCR2, MAN2C1, CDH17, ITGAD, PCDH15, PPARG, REG3A, ICAM3, CNTN2, CCR4, RGS3, CSF3, ARVCF, F2, CD2, PKD1, CX3CL1, MICALL2, ACTA1, AFDN, ADAM9, LAMA4, CLDN9, PCDHGA1, RET, NPTN, ITGA9, IL1B, ST6GAL1, AXL, CLDN22, MARCKSL1, DLG1, SLC3A2, UGCG, L1CAM, THBD, AOC3, STOX1, LGALS3BP, CFL1, CEACAM1, CXCL16, AGTR1, CTNNA3, EPDR1, NHERF1, HLA-G, ACTB, S1PR3, LRRC7, ARPC2, ADGRL1, CEACAM16, CXCL11, CD6, MPZ, PPBP, EPHB4, SPARC, MAEA, PTGER4, PCDH10, CLDN3, CDH11, FAT3, SDK2, PCDHGA4, ADGRE2, PLA2G5, PCDHGA6, IGSF5, CCL21, ITGA10, PCDHA8, PF4, RELA, ADAMTS5, SMARCB1, WNT7B, F11R, SPTBN1, WASF2, ELP1, CDH19, CLDN18, CXCL9, PODXL, ENTPD1, RXFP1, TNFSF12, FMN1, PTPRU, CDH9, NTN5, CDH12, FAT4, PCDHGA7, ITGA2B, EDA, CXCL5, CLDN15, LY9, ACTR3, CDH10, CDH4, IL1RAPL1, PCDHB8, EXOC1, ST6GALNAC5, PTAFR, CDKN1B, GLDN, PCDHB9, ADGRE3, LAMB1, CD14, SLIT2, ELANE, CCL19, PRKCA, CCR6, NTM, JAM2, ATP2C1, MDK, CTNND1, CCL25, VEZT, ACTC1, PCDHB15, LEF1, ITGA2, GCNT1, NANOS1, PLAUR, NFASC, LGALS2, FLNB, CDHR2, FERMT3, PCDH1, AIMP1, SEMA4D, SIGLEC9, ASTN2, CYTH1, ANOS1, OLR1, IDH1, CDH7, TMIGD2, PCDH8, EFNA4, SLAMF1, CRKL, PCDHGB6, CADM3, TSPAN8, H3C12, CDH16, SLC12A6, SLCO2B1, DRG2, ITGB3, PCDHA4, CLDN12, CDH2, PCDHB6, PCDHA10, KIRREL2, RAP1GAP, FGF2, SLC26A6, PCDH12, CCL5, P2RY1, ZEB1, CLDN6, PLPP3, PLCG1, COL9A1, JUP, PCDH9, PCDHGA11, PCDHGA9, FEZ2, PCDHB13, STMN3, TENM2, PCDHGC4, NLGN3, ZAN, CLDN11, ACTG2, MDGA1, CXCR6, IGFBP5, EMILIN1, NECTIN4, CD244, NYX, CDC42, VASP, CDHR5, CD226, ANXA2R, RREB1, MSLN, P2RY12, PCDHB10, WWOX, VCAM1, DSP, RASIP1, C5, CLSTN3, PKP1, CLDN23, ACTR2, TIAM1, LRRTM3, EGFR, RAB8A, SPP1, SCUBE2, DPAGT1, CUZD1, SLC7A11, NCAM2, NLGN4X, DSG1, SCX, CLU, CBLN1, UMOD, PCDHB11, FERMT1, MATN2, UBR4, PCDHA13, BMP2, BAG1, PROCR
